Paper: PMC12016920 (part 3 of 3)
Source: Rummagene, which extracts columns of genes from supplementary tables. Genes are given as human symbols even where the study used another organism, and not in the table's order.

Column: jciinsight-10-184128-s270.xlsx-Supplemental_Table_S6-Unnamed_68; jciinsight-10-184128-s271.xlsx-Fig_2C-Unnamed_68
Genes (23): BBS9, NLRP3, TSC1, PLAA, SPIN1, CGAS, IRF8, IL20, RELB, SNAP29, KCTD5, PSMB6, DGKD, RIOX1, IL17RA, S100A9, PCNT, NFKB1, DDA1, RIPK1, IL10, DDX21, GZMB

Column: jciinsight-10-184128-s270.xlsx-Supplemental_Table_S6-Unnamed_69; jciinsight-10-184128-s271.xlsx-Fig_2C-Unnamed_69
Genes (22): CXCR4, TRIM56, SIAH2, PEA15, NFKB1, TNF, SASH1, CSF2RB, APP, TWF2, B2M, TBC1D32, CEP126, PCNT, CYBA, LAMTOR5, TLR8, SNW1, ZBTB4, NSFL1C, ILF3, DMTF1

Column: jciinsight-10-184128-s270.xlsx-Supplemental_Table_S6-Unnamed_70; jciinsight-10-184128-s271.xlsx-Fig_2C-Unnamed_70
Genes (20): RYK, BCL10, MED23, ZNF718, GRIN1, NOD1, PID1, TRIM36, UBE2W, CAMK2D, FBXL5, CEP126, ZHX2, GSDMA, CEP250, SHFL, FES, PTX3, TICAM1, TCIRG1

Column: jciinsight-10-184128-s270.xlsx-Supplemental_Table_S6-Unnamed_71; jciinsight-10-184128-s271.xlsx-Fig_2C-Unnamed_71
Genes (20): CCL2, CD74, KIAA0586, ANAPC11, DTL, IFNGR2, LCK, BBS5, PPP2CA, MAP3K3, TGFB1, GFI1, ZNF492, LYN, FLT3, HK3, ZNF195, ALOX5, ADCY8, CDC26

Column: jciinsight-10-184128-s270.xlsx-Supplemental_Table_S6-Unnamed_72; jciinsight-10-184128-s271.xlsx-Fig_2C-Unnamed_72
Genes (20): IKZF1, EZH2, FEM1C, CCL3, RASGRP4, CDC14A, PRKCD, NRROS, ZNF736, CFAP20, PSMB7, CXCL2, CD40, TNIK, AKT1, IL18BP, P2RY12, TNF, HLA-A, DCAF11

Column: jciinsight-10-184128-s270.xlsx-Supplemental_Table_S6-Unnamed_73; jciinsight-10-184128-s271.xlsx-Fig_2C-Unnamed_73
Genes (17): BMPR1A, CEP78, THAP7, SIRT2, ALOX15, PSMB7, ZBTB4, S100A4, GMFG, DTL, TBX2, TOGARAM1, GAPDH, CRHBP, CHI3L1, MID1, FGR

Column: jciinsight-10-184128-s270.xlsx-Supplemental_Table_S6-Unnamed_74; jciinsight-10-184128-s271.xlsx-Fig_2C-Unnamed_74
Genes (17): LTF, SFI1, DLG4, USP19, CCL2, PPP1R11, ROS1, HMGA2, NFKB2, TMPRSS6, RAB23, TLR8, TESC, CHUK, NFKB1, ACTR8, GLA

Column: jciinsight-10-184128-s270.xlsx-Supplemental_Table_S6-Unnamed_75; jciinsight-10-184128-s271.xlsx-Fig_2C-Unnamed_75
Genes (16): WDR19, ZC3H12A, SPIN1, ABLIM1, RIPK1, CD68, FLOT1, IL2RG, BPI, ZC3H8, RNF34, MAP3K1, SETX, IL10RB, PSMB7, ACVR2B

Column: jciinsight-10-184128-s270.xlsx-Supplemental_Table_S6-Unnamed_76; jciinsight-10-184128-s271.xlsx-Fig_2C-Unnamed_76
Genes (14): TSG101, HCK, ZNF280B, ADGRE5, IFT122, TFAP4, ARSB, DMTF1, PAF1, CARD9, CCL4, STK4, PSMA1, RB1

Column: jciinsight-10-184128-s270.xlsx-Supplemental_Table_S6-Unnamed_77; jciinsight-10-184128-s271.xlsx-Fig_2C-Unnamed_77
Genes (13): PTAFR, CARD9, CCL23, XCL1, UBE2J1, RAC1, ZNF85, PLCB1, TNPO1, ADTRP, MED23, CILK1, UBR4

Column: jciinsight-10-184128-s270.xlsx-Supplemental_Table_S6-Unnamed_78; jciinsight-10-184128-s271.xlsx-Fig_2C-Unnamed_78
Genes (12): DEFA4, PRDM2, CDC25B, ADAM15, CDKN1A, TMEM237, PRAME, PSMA1, TLE5, CEBPB, MNDA, ZNF195

Column: jciinsight-10-184128-s270.xlsx-Supplemental_Table_S6-Unnamed_79; jciinsight-10-184128-s271.xlsx-Fig_2C-Unnamed_79
Genes (12): CTSG, FGR, PARK7, HAUS7, DGKK, MECP2, CD86, TCFL5, BUB1B, CAPZA2, RBBP6, KCTD5

Column: jciinsight-10-184128-s270.xlsx-Supplemental_Table_S6-Unnamed_80; jciinsight-10-184128-s271.xlsx-Fig_2C-Unnamed_80
Genes (12): ELANE, NCOR1, RARA, CHUK, ZNF736, SIAH2, ZNF263, HERPUD1, SH2B3, WNT2, CFAP184, FGGY

Column: jciinsight-10-184128-s270.xlsx-Supplemental_Table_S6-Unnamed_81; jciinsight-10-184128-s271.xlsx-Fig_2C-Unnamed_81
Genes (10): PGLYRP1, ZNF713, RNF186, ZBTB4, RUFY4, GAPDH, REST, FCGR3B, IGFBP3, TXNDC15

Column: jciinsight-10-184128-s270.xlsx-Supplemental_Table_S6-Unnamed_82; jciinsight-10-184128-s271.xlsx-Fig_2C-Unnamed_82
Genes (10): TCTN2, NEK6, LILRA5, SGTA, BPI, NDUFA13, DDX25, APBB3, SCMH1, TRIM27

Column: jciinsight-10-184128-s270.xlsx-Supplemental_Table_S6-Unnamed_83; jciinsight-10-184128-s271.xlsx-Fig_2C-Unnamed_83
Genes (10): PSMC4, RABL3, DSG1, OPRM1, JHY, CD86, AAK1, SMARCC2, ZNF506, SP100

Column: jciinsight-10-184128-s270.xlsx-Supplemental_Table_S6-Unnamed_84; jciinsight-10-184128-s271.xlsx-Fig_2C-Unnamed_84
Genes (10): RHOH, SIGLEC5, ADAMTS7, GK5, TRIM26, RBFOX2, BIRC2, ACTR8, IFT46, TRIM27

Column: jciinsight-10-184128-s270.xlsx-Supplemental_Table_S6-Unnamed_85; jciinsight-10-184128-s271.xlsx-Fig_2C-Unnamed_85
Genes (10): UBC, CEP290, CHI3L1, ACVR2B, PRKCA, TLR1, TRIM25, TLR2, SBNO1, BHLHE40

Column: jciinsight-10-184128-s270.xlsx-Supplemental_Table_S6-Unnamed_86; jciinsight-10-184128-s271.xlsx-Fig_2C-Unnamed_86
Genes (10): HLA-C, IL27, NUDCD3, PHF19, ZNF280B, ECPAS, CCL25, CFD, BHLHE41, TRIB2

Column: jciinsight-10-184128-s270.xlsx-Supplemental_Table_S6-Unnamed_87; jciinsight-10-184128-s271.xlsx-Fig_2C-Unnamed_87
Genes (10): WFDC12, SIRT1, SLC2A4RG, NFE2L2, PSMB1, PSMD14, SGK1, CEP70, HLA-E, ZNF85

Column: jciinsight-10-184128-s270.xlsx-Supplemental_Table_S6-Unnamed_88; jciinsight-10-184128-s271.xlsx-Fig_2C-Unnamed_88
Genes (10): LZTFL1, PKM, HLA-E, TLR2, FBXL12, ERN1, CSK, REST, PRDM2, CLOCK

Column: jciinsight-10-184128-s270.xlsx-Supplemental_Table_S6-Unnamed_89; jciinsight-10-184128-s271.xlsx-Fig_2C-Unnamed_89
Genes (10): ZNF98, PSMC2, TLR2, TCFL5, LPL, VAMP8, CEP43, DGKA, HMGB2, RHOU

Column: jciinsight-10-184128-s270.xlsx-Supplemental_Table_S6-Unnamed_90; jciinsight-10-184128-s271.xlsx-Fig_2C-Unnamed_90
Genes (10): RAB24, ZEB1, DYRK2, ZNF280A, LILRA2, IRF8, CKAP5, ZNF263, TMEM129, CLEC4D

Column: jciinsight-10-184128-s270.xlsx-Supplemental_Table_S6-Unnamed_91; jciinsight-10-184128-s271.xlsx-Fig_2C-Unnamed_91
Genes (10): ZNF713, B2M, PSMD7, IL1RAP, PSMD3, ZNF318, EXOC4, FYN, MYD88, BHLHE40

Column: jciinsight-10-184128-s270.xlsx-Supplemental_Table_S6-Unnamed_92; jciinsight-10-184128-s271.xlsx-Fig_2C-Unnamed_92
Genes (9): CCAR1, PDK4, CBFA2T2, C5, TNFRSF1A, KIF27, TMEM179B, MYD88, APBB3

Column: jciinsight-10-184128-s270.xlsx-Supplemental_Table_S6-Unnamed_93; jciinsight-10-184128-s271.xlsx-Fig_2C-Unnamed_93
Genes (9): CREG1, HSPA1B, ZNF100, EHMT2, ZBTB14, HAUS6, BCL10, TXK, TANK

Column: jciinsight-10-184128-s270.xlsx-Supplemental_Table_S6-Unnamed_94; jciinsight-10-184128-s271.xlsx-Fig_2C-Unnamed_94
Genes (9): ZNF639, TRIM49, ATM, CD14, CEP192, ZNF506, GRB2, ZNF724, FPR1

Column: jciinsight-10-184128-s270.xlsx-Supplemental_Table_S6-Unnamed_95; jciinsight-10-184128-s271.xlsx-Fig_2C-Unnamed_95
Genes (10): PADI2, HSPA1A, HTRA2, EHD3, HMG20A, DHX58, CARD9, PHF12, AKT3, RHOH

Column: jciinsight-10-184128-s270.xlsx-Supplemental_Table_S6-Unnamed_96; jciinsight-10-184128-s271.xlsx-Fig_2C-Unnamed_96
Genes (10): SBNO1, OSCAR, ZNF737, JAK3, CCDC39, PADI2, PRKACB, PTX3, LAMTOR5, ZHX3

Column: jciinsight-10-184128-s270.xlsx-Supplemental_Table_S6-Unnamed_97; jciinsight-10-184128-s271.xlsx-Fig_2C-Unnamed_97
Genes (10): RFX2, DAPK2, PHF19, TFDP2, CHIA, IDH1, ZNF74, LTF, IL1RN, OSCAR

Column: jciinsight-10-184128-s270.xlsx-Supplemental_Table_S6-Unnamed_98; jciinsight-10-184128-s271.xlsx-Fig_2C-Unnamed_98
Genes (10): INPPL1, PRKCH, TRAPPC1, DENND4A, NKX6-2, TOM1L1, BTK, IFT25, BCL10, IDH1

Column: jciinsight-10-184128-s270.xlsx-Supplemental_Table_S6-Unnamed_99; jciinsight-10-184128-s271.xlsx-Fig_2C-Unnamed_99
Genes (10): TRAPPC1, IL5RA, CLOCK, CSTB, SLC2A4RG, GATA3, CAMK4, RNASE3, IFT57, DHX58

Column: jciinsight-10-184128-s270.xlsx-Supplemental_Table_S6-Unnamed_100; jciinsight-10-184128-s271.xlsx-Fig_2C-Unnamed_100
Genes (9): REST, ILF3, NME8, CHD7, CSTB, NLRP3, SBNO2, DEFA4, NRROS

Column: jciinsight-10-184128-s270.xlsx-Supplemental_Table_S6-Unnamed_101; jciinsight-10-184128-s271.xlsx-Fig_2C-Unnamed_101
Genes (9): DEFA4, IFNGR2, PHC3, TRAPPC2, GORAB, KIR2DS4, ZNF98, PRSS3, PNP

Column: jciinsight-10-184128-s270.xlsx-Supplemental_Table_S6-Unnamed_102; jciinsight-10-184128-s271.xlsx-Fig_2C-Unnamed_102
Genes (9): PRSS3, CCL3, ZNF280A, MDFIC, FTL, TNF, ZNF431, DYNC2I1, CAMP

Column: jciinsight-10-184128-s270.xlsx-Supplemental_Table_S6-Unnamed_103; jciinsight-10-184128-s271.xlsx-Fig_2C-Unnamed_103
Genes (8): SHC1, FTL, ZNF256, TTC8, BHLHE40, FPR2, NSD2, RIPK1

Column: jciinsight-10-184128-s270.xlsx-Supplemental_Table_S6-Unnamed_104; jciinsight-10-184128-s271.xlsx-Fig_2C-Unnamed_104
Genes (8): HP1BP3, GHR, FAM161A, FPR2, PBXIP1, HSPD1, HSP90AA1, CCAR1

Column: jciinsight-10-184128-s270.xlsx-Supplemental_Table_S6-Unnamed_105; jciinsight-10-184128-s271.xlsx-Fig_2C-Unnamed_105
Genes (8): SIN3A, TNF, HSP90AA1, NFKB1, PHF12, RFX3, CTSZ, ZNF100

Column: jciinsight-10-184128-s270.xlsx-Supplemental_Table_S6-Unnamed_106; jciinsight-10-184128-s271.xlsx-Fig_2C-Unnamed_106
Genes (8): CTSZ, CYS1, PRG3, ING2, RFX3, ALOX5, ZNF724, UBA52

Column: jciinsight-10-184128-s270.xlsx-Supplemental_Table_S6-Unnamed_107; jciinsight-10-184128-s271.xlsx-Fig_2C-Unnamed_107
Genes (8): CCL2, ARL6, ALOX5, STOML2, LAMTOR1, USP47, ZNF682, HMG20A

Column: jciinsight-10-184128-s270.xlsx-Supplemental_Table_S6-Unnamed_108; jciinsight-10-184128-s271.xlsx-Fig_2C-Unnamed_108
Genes (8): CILK1, RIPK1, STOM, LAMTOR1, ZNF678, ZNF737, ATF7IP, IL10

Column: jciinsight-10-184128-s270.xlsx-Supplemental_Table_S6-Unnamed_109; jciinsight-10-184128-s271.xlsx-Fig_2C-Unnamed_109
Genes (7): ZNF716, CBX5, STOM, ZNF74, RAP2C, ALOX15, WDPCP

Column: jciinsight-10-184128-s270.xlsx-Supplemental_Table_S6-Unnamed_110; jciinsight-10-184128-s271.xlsx-Fig_2C-Unnamed_110
Genes (7): PGLYRP1, NFKB1, ZNF735, ZNF91, RAP2C, DENND4A, AHI1

Column: jciinsight-10-184128-s270.xlsx-Supplemental_Table_S6-Unnamed_111; jciinsight-10-184128-s271.xlsx-Fig_2C-Unnamed_111
Genes (7): TUBB4B, RPGRIP1, IL10RB, CREBZF, PGLYRP1, CLOCK, NKX6-2

Column: jciinsight-10-184128-s270.xlsx-Supplemental_Table_S6-Unnamed_112; jciinsight-10-184128-s271.xlsx-Fig_2C-Unnamed_112
Genes (7): CEP57, PTAFR, FLT3, ZNF37A, CHD7, ARID5B, TUBB4B

Column: jciinsight-10-184128-s270.xlsx-Supplemental_Table_S6-Unnamed_113; jciinsight-10-184128-s271.xlsx-Fig_2C-Unnamed_113
Genes (7): IL10, TRAPPC2, ZNF626, PTAFR, BRI3, WWP1, CEP83

Column: jciinsight-10-184128-s270.xlsx-Supplemental_Table_S6-Unnamed_114; jciinsight-10-184128-s271.xlsx-Fig_2C-Unnamed_114
Genes (7): BRI3, ALMS1, ZNF431, GRN, TRRAP, ZBTB38, CCL23

Column: jciinsight-10-184128-s270.xlsx-Supplemental_Table_S6-Unnamed_115; jciinsight-10-184128-s271.xlsx-Fig_2C-Unnamed_115
Genes (7): NSD2, SUPT3H, WDR35, PRLR, CPPED1, GRN, SFMBT1

Column: jciinsight-10-184128-s270.xlsx-Supplemental_Table_S6-Unnamed_116; jciinsight-10-184128-s271.xlsx-Fig_2C-Unnamed_116
Genes (7): CPPED1, CSF3R, RFX3, SERPINB1, HP1BP3, CDC14B, KAT6B

Column: jciinsight-10-184128-s270.xlsx-Supplemental_Table_S6-Unnamed_117; jciinsight-10-184128-s271.xlsx-Fig_2C-Unnamed_117
Genes (6): ID3, DYNLL1, ZNF280D, SERPINB1, PHF12, TTC39C

Column: jciinsight-10-184128-s270.xlsx-Supplemental_Table_S6-Unnamed_118; jciinsight-10-184128-s271.xlsx-Fig_2C-Unnamed_118
Genes (6): HRNR, SPAG16, ING2, DYNLL1, PHF10, ZNF460

Column: jciinsight-10-184128-s270.xlsx-Supplemental_Table_S6-Unnamed_119; jciinsight-10-184128-s271.xlsx-Fig_2C-Unnamed_119
Genes (6): HRNR, IFT74, ZFP37, JUN, ATP11A, ZNF682

Column: jciinsight-10-184128-s270.xlsx-Supplemental_Table_S6-Unnamed_120; jciinsight-10-184128-s271.xlsx-Fig_2C-Unnamed_120
Genes (6): ZNF676, MAN2B1, KIF3A, ZNF678, ZNF540, ATP11A

Column: jciinsight-10-184128-s270.xlsx-Supplemental_Table_S6-Unnamed_121; jciinsight-10-184128-s271.xlsx-Fig_2C-Unnamed_121
Genes (6): NR1D2, ZNF680, ZNF716, LAIR1, MAN2B1, CCDC66

Column: jciinsight-10-184128-s270.xlsx-Supplemental_Table_S6-Unnamed_122; jciinsight-10-184128-s271.xlsx-Fig_2C-Unnamed_122
Genes (6): ZNF735, MTA3, LAIR1, APBB1, PCM1, PFKL

Column: jciinsight-10-184128-s270.xlsx-Supplemental_Table_S6-Unnamed_123; jciinsight-10-184128-s271.xlsx-Fig_2C-Unnamed_123
Genes (6): HLA-B, HAUS2, PFKL, SCML4, ORC5, NSD3

Column: jciinsight-10-184128-s270.xlsx-Supplemental_Table_S6-Unnamed_124; jciinsight-10-184128-s271.xlsx-Fig_2C-Unnamed_124
Genes (6): DRC2, ZNF268, LAMTOR2, ZMYND11, NKX6-2, HLA-B

Column: jciinsight-10-184128-s270.xlsx-Supplemental_Table_S6-Unnamed_125; jciinsight-10-184128-s271.xlsx-Fig_2C-Unnamed_125
Genes (6): LAMTOR2, COMMD9, BBS9, SMARCA2, NUCKS1, ZNF138

Column: jciinsight-10-184128-s270.xlsx-Supplemental_Table_S6-Unnamed_126; jciinsight-10-184128-s271.xlsx-Fig_2C-Unnamed_126
Genes (6): CFD, FOXP1, ZNF141, PCNT, COMMD9, ZNF37A

Column: jciinsight-10-184128-s270.xlsx-Supplemental_Table_S6-Unnamed_127; jciinsight-10-184128-s271.xlsx-Fig_2C-Unnamed_127
Genes (6): NAPRT, CEP126, ZNF253, ZBTB38, CFD, ZNF626

Column: jciinsight-10-184128-s270.xlsx-Supplemental_Table_S6-Unnamed_128; jciinsight-10-184128-s271.xlsx-Fig_2C-Unnamed_128
Genes (6): THRA, SSBP2, TRRAP, KIAA0586, NAPRT, TLR2

Column: jciinsight-10-184128-s270.xlsx-Supplemental_Table_S6-Unnamed_129; jciinsight-10-184128-s271.xlsx-Fig_2C-Unnamed_129
Genes (6): ZNF708, CDC14A, LEF1, NEU1, SUPT3H, TLR2

Column: jciinsight-10-184128-s270.xlsx-Supplemental_Table_S6-Unnamed_130; jciinsight-10-184128-s271.xlsx-Fig_2C-Unnamed_130
Genes (6): NEU1, PLAG1, RAB31, RUNX2, RFX3, CEP78

Column: jciinsight-10-184128-s270.xlsx-Supplemental_Table_S6-Unnamed_131; jciinsight-10-184128-s271.xlsx-Fig_2C-Unnamed_131
Genes (6): KAT6B, RAB31, LBH, RAB23, METAP1, HVCN1

Column: jciinsight-10-184128-s270.xlsx-Supplemental_Table_S6-Unnamed_132; jciinsight-10-184128-s271.xlsx-Fig_2C-Unnamed_132
Genes (7): ZNF280D, LILRA2, CCT8, FOXO1, ABLIM1, HVCN1, MYBL1

Column: jciinsight-10-184128-s270.xlsx-Supplemental_Table_S7-List_of_log_2FC_of_genes_correlated_with_Log2_FC_of_A_H3N2_HIA_titers; jciinsight-10-184128-s271.xlsx-Fig_3A-C-List_of_log_2FC_of_genes_correlated_with_Log2_FC_of_A_H3N2_HIA_titers
Genes (199): ASAH2, OSCP1, TRHR, MAJIN, LRRC45, C15orf40, MMUT, CAMK2B, SCGB1D4, ETNK2, MAGI3, TNNT3, PRSS55, ABHD10, TPH2, SYN1, FKBP9, PCLO, RPS6KA4, RGS5, TOGARAM2, SLIT3, SRRT, ZDHHC15, SFXN5, TENM3, SPOCK3, KIAA1549, CRB1, FGF11, IFNA7, PRDX3, ZNF669, OSBPL5, KDM5D, NAT8, OR1J2, REG3G, ACRBP, REXO2, LRIF1, PSG2, OR6C65, PLS1, LNX1, SFTPA1, EPYC, EPB41L2, GJA3, H2AC7, MAP10, GEMIN7, UGT2A3, KLHL1, EXD2, MMP13, H2AC12, FADS3, SLC39A11, CRACDL, ADGRG7, IGFBP4, ULBP3, SF3A3, ELP2, PRSS37, FSIP1, CENPE, PCYT2, OR2AT4, LACTB2, NAPSA, RPS4Y2, PLEKHA6, CALM1, MPHOSPH8, STARD9, HLA-F, NKAIN4, RND3, HAVCR2, ARL15, ZNF83, CPN2, APOBEC4, PGM5, RIOK2, PPIC, ACBD6, CRLS1, ZNF662, C3orf18, AIFM1, PRDX4, PHLPP1, TNK1, STON2, TLE6, ZBTB5, GPHN, OPHN1, USP50, PMFBP1, E2F1, HIP1R, SEC16A, SYCP3, ZXDC, KBTBD6, FAM186A, MCF2L, MGAT4C, GANC, DDTL, NRCAM, THRA, TUBB2A, FAM9C, KRT72, BEND6, ARHGAP18, FBXO31, TERT, FAHD2A, ADCY6, KRTAP2-3, RPP25L, SHISA2, MYBPHL, ABI3, PODNL1, OR8A1, STEAP2, CRYAB, ANAPC10, CCT8, RASAL2, ANXA9, TUSC3, XRRA1, SOX30, UCKL1, VSIG10L, NEFM, RERG, SPATA31G1, RHEB, KRTAP10-8, FAM117B, PI3, DNM3, MCM4, NPNT, MCEE, ZCWPW2, DUSP2, NKAPL, TRMT10A, BRICD5, DCUN1D5, TCEAL6, CYRIB, SMARCA1, TAS2R1, BACH2, ABCA3, MAP7D3, TENT5A, PCDHB16, OR4K13, ZSCAN10, SYCE3, EVA1A, ANKRD30A, PAEP, CCDC87, IL4, OGFOD1, TIMM9, NEXN, SWSAP1, NWD2, NRP1, MZT2A, GSTM5, PNPLA4, VWA2, SPR, GPC3, GAL3ST4, IL2, GC, BRWD1, GM2A, FOXP3, PLEKHH2, BMP15, IFNG, F3

Column: jciinsight-10-184128-s270.xlsx-Supplemental_Table_S8-List_of_log_2FC_of_genes_correlated_with_Log2_FC_of_cDC2; jciinsight-10-184128-s271.xlsx-Fig_4D_cDC2-List_of_log_2FC_of_genes_correlated_with_Log2_FC_of_cDC2
Genes (127): MT2A, HERC5, DDX60, GBP4, STK3, PDE4B, GBP1, TFEC, NUB1, FAS, CDC42EP2, TCF7, DAPK2, EIF2AK2, S1PR1, IFIT2, CASP5, IFIT5, APOL2, WDFY1, UBE2L6, SP140, MX1, EPSTI1, FRMD3, CXCL10, SRBD1, RIGI, POLB, IFI44L, STAT2, TNFAIP6, GNB4, IDO1, RSAD2, CAPNS2, TRAFD1, IRF7, DRC8, STN1, PLSCR1, XRN1, XAF1, DYNLT1, TRIM5, PML, CMTR1, GCH1, TRANK1, FCMR, STAT1, FAR2, MCTP1, KLF12, PLA2G7, RUBCNL, AIM2, STX11, BAZ1A, VPS9D1, LAMP3, SAMD9L, PIK3AP1, DENND1A, IFI44, TNFAIP2, IRF1, TRIM22, IFIT3, SNX10, CEACAM1, SORT1, LAP3, KCNJ2, EPHA4, OAS1, APOL1, CIMAP1B, FBXO6, RTP4, WARS1, SAT1, ETV7, TAP2, CD59, PRRG4, GBP5, APOL6, PDCD1LG2, IFIT1, PARP14, GBP3, LHFPL2, KREMEN1, GBP6, CMPK2, ANKRD22, TNFSF13B, TRIM21, SCARF1, OAS3, PSTPIP2, GBP2, TMEM268, ISG20, LACTB, P2RY14, DMXL2, DOCK4, DDX60L, TAP1, MYOF, SOCS1, NOD2, LYSMD2, JAK2, PARP9, IFIH1, SERPING1, DTX3L, CD274, LPCAT2, RNF213, EEIG1, ZBP1, IL7R, WSB2

Column: jciinsight-10-184128-s270.xlsx-Supplemental_Table_S9-List_of_log_2FC_of_genes_correlated_with_Log2_FC_of_CD56bright_NK_cells; jciinsight-10-184128-s271.xlsx-Fig_4D_NK-List_of_log_2FC_of_genes_correlated_with_Log2_FC_of_CD56bright_NK_cells
Genes (202): TRIM22, STAT1, OAS3, ABLIM1, TMEM140, OGFR, IRF9, MEFV, SECTM1, POLB, SPATS2L, LIMK2, LIMK1, HAVCR1, MSRB2, SORT1, FCMR, FFAR2, APOL1, FBXO6, RIGI, BAZ1A, VPS9D1, CASP1, KCNJ2, PARP12, IFIT5, IFIH1, CMPK2, ICAM1, SQOR, FAS, WARS1, IFI35, SHTN1, RBCK1, CMTR1, STK3, NELL2, GBP5, SNX10, BATF2, TYMP, DMXL2, CDC42EP2, IFIT2, PLAAT4, DRC8, NUB1, P2RY14, DYNLT1, GBP3, LYSMD2, GBP2, XRN1, MT2A, JAK2, RTP4, OAS2, TAP1, DTX3L, IRF7, P2RX7, SLAMF8, SAT1, CALHM6, TMEM268, FAR2, GCH1, ANKRD22, DGLUCY, ADAP2, EPB41L3, IFIT3, PDCD1LG2, RSAD2, MCTP1, CNDP2, PRR11, TRAFD1, ETS1, DOCK4, IFIT1, PRKCH, WSB2, ATF3, S1PR1, CASP5, ETV7, IDO1, VSIG1, CACNA1E, CIMAP1B, GBP1, OASL, OAS1, XAF1, PLAUR, VAMP3, TRIM5, TNFAIP2, TRANK1, GNB4, BST2, PML, SERPING1, CD274, GBP4, DHRS12, PSTPIP2, ERAP2, TIFA, NMI, UBE2L6, LHFPL2, SRBD1, HERC5, CXCL10, DHRS9, NLRC5, LPCAT2, APOL2, PIK3AP1, RIPK2, VAMP5, CALCOCO2, SCARF1, MX1, IL7R, PRRG4, IFI44L, TCN2, SAMD9L, CD59, PSME2, DNAJA1, TNFAIP6, KLF12, CCRL2, PAK1, FGD2, KREMEN1, DDX60, PLA2G7, EEIG1, PSMA4, DUSP5, RNF213, PLBD1, CD300E, ATG3, FLVCR2, GBP6, CEACAM1, TRIM21, NOD2, PLSCR1, MYOF, DENND1A, WDFY1, PARP9, IRF1, SP140, PLEKHO1, SESTD1, TNFRSF14, DUSP3, LMNB1, EIF2AK2, APOBEC3G, MTHFD2, SIPA1L1, AIM2, TNFSF10, LAMP3, KCNJ15, ISG20, EPSTI1, LAP3, APOL6, LACTB, STAT2, SOCS1, PDE4B, GRAMD1B, PARP14, RUBCNL, MVP, STN1, STX11, MICB, ZBP1, TNFSF13B, FRMD3, IFI44, KARS1, DAPP1, CARD16, TMEM150B, PSMB10, TAP2, TFEC

Column: jciinsight-10-184128-s270.xlsx-Supplemental_Table_S10-Unnamed_9; jciinsight-10-184128-s271.xlsx-Fig_5A-B-Unnamed_9
Genes (33): MCTP1, IFIH1, HLA-DRA, SECTM1, TNFSF13B, RIPK2, GCH1, KCNJ15, CD28, TNFAIP6, ICAM1, C3AR1, IRF7, CAMK4, RIGI, EPB41L3, KRT23, FCGR1A, HLA-DRB1, SERPING1, TNFAIP2, TYROBP, TAP1, S100A12, IL7R, CD74, HLA-DPA1, TFEC, FCER1G, NPC2, FFAR2, GPBAR1, CEACAM1

Column: jciinsight-10-184128-s270.xlsx-Supplemental_Table_S10-Unnamed_10; jciinsight-10-184128-s271.xlsx-Fig_5A-B-Unnamed_10
Genes (33): PLSCR1, KCNJ15, IL1B, HLA-DMB, NOD2, TNFAIP6, IRF7, FCER1G, IFIH1, ITK, C3AR1, RIGI, ZBP1, PAK1, TYROBP, TMEM176B, PRRG4, IFI6, S1PR1, GCH1, MYOF, AGTRAP, HLA-DRA, SERPING1, FCGR1A, TLR7, GPR84, HLA-DQB1, HLA-DRB1, C1orf162, SORT1, PLAUR, TMEM140

Column: jciinsight-10-184128-s270.xlsx-Supplemental_Table_S10-Unnamed_11; jciinsight-10-184128-s271.xlsx-Fig_5A-B-Unnamed_11
Genes (28): IFI35, PLA2G7, BST2, IFIH1, HLA-DRB1, DOCK4, ISG15, IRF7, KCNJ15, IL1B, STX11, PLSCR1, PAK1, TLR7, MAFB, RSAD2, PSMB10, CCL8, HLA-DMA, ZBP1, HLA-DQB1, CXCL10, SECTM1, C1orf162, PDCD1LG2, TMEM176B, AIF1, FFAR2

Column: jciinsight-10-184128-s270.xlsx-Supplemental_Table_S10-Unnamed_12; jciinsight-10-184128-s271.xlsx-Fig_5A-B-Unnamed_12
Genes (25): HLA-DRA, IFIT1, ALDH1A1, IFIH1, ZBP1, HLA-DMA, C1orf162, CXCL10, HLA-DQB1, AIM2, RNASE2, IFI35, RSAD2, IFIT3, HLA-DMB, PDE4B, PAK1, PARP9, IFI30, EIF2AK2, KCNJ2, TNFSF13B, HLA-DPA1, PRRG4, SERPING1

Column: jciinsight-10-184128-s270.xlsx-Supplemental_Table_S10-Unnamed_13; jciinsight-10-184128-s271.xlsx-Fig_5A-B-Unnamed_13
Genes (20): OAS1, IFI6, TNFSF13B, SERPING1, TLR7, STAT1, IFIT1, FAR2, IFIT2, CXCL10, NCF1, OASL, RSAD2, BST2, HLA-DRB1, KLF5, CASP1, LPCAT2, HLA-DMB, PLBD1

Column: jciinsight-10-184128-s270.xlsx-Supplemental_Table_S10-Unnamed_14; jciinsight-10-184128-s271.xlsx-Fig_5A-B-Unnamed_14
Genes (16): PSMB8, HLA-DPA1, IFIT1, ALDH1A1, TLR7, CD274, C3AR1, PLSCR1, OAS3, IL1B, NOD2, RIGI, OAS1, DDX60, TNFSF13B, GPBAR1

Column: jciinsight-10-184128-s270.xlsx-Supplemental_Table_S10-Unnamed_15; jciinsight-10-184128-s271.xlsx-Fig_5A-B-Unnamed_15
Genes (12): ITK, MYOF, TNFAIP6, OAS3, BST2, HERC5, RSAD2, SERPING1, CD300C, LST1, OAS1, IFITM1

Column: jciinsight-10-184128-s270.xlsx-Supplemental_Table_S10-Unnamed_16; jciinsight-10-184128-s271.xlsx-Fig_5A-B-Unnamed_16
Genes (10): SMCO4, HLA-DMB, RIPK2, RSAD2, CXCL10, SECTM1, TYMP, OAS3, CEACAM1, HERC5

Column: jciinsight-10-184128-s270.xlsx-Supplemental_Table_S10-Unnamed_17; jciinsight-10-184128-s271.xlsx-Fig_5A-B-Unnamed_17
Genes (13): PRRG4, PARP9, PML, IFIT1, KCNJ15, DDX60, HLA-DMA, AIF1, TFEC, IRF7, MCTP1, IFIT2, RSAD2

Column: jciinsight-10-184128-s270.xlsx-Supplemental_Table_S10-Unnamed_18; jciinsight-10-184128-s271.xlsx-Fig_5A-B-Unnamed_18
Genes (10): PARP9, ADAP2, IFIT1, TNFSF13B, LAMP3, HLA-DPA1, HERC5, TNFAIP2, RSAD2, CXCL16

Column: jciinsight-10-184128-s270.xlsx-Supplemental_Table_S10-Unnamed_19; jciinsight-10-184128-s271.xlsx-Fig_5A-B-Unnamed_19
Genes (6): TMEM176B, IFIT1, DDX60, LAMP3, HERC5, SORT1

Column: jciinsight-10-184128-s270.xlsx-Supplemental_Table_S10-Unnamed_20; jciinsight-10-184128-s271.xlsx-Fig_5A-B-Unnamed_20
Genes (5): SLPI, ATF3, CXCL10, AIF1, HERC5

Column: jciinsight-10-184128-s270.xlsx-Supplemental_Table_S11-Unnamed_9; jciinsight-10-184128-s271.xlsx-Fig_S5-Unnamed_9
Genes (6): ITK, SLAMF8, SLCO4C1, KLRB1, CD96, RORA
